Paper: PMC11962653
Gene lists read by software from the paper's tables and supplementary files (Rummagene). Names were converted to human gene symbols, whatever the organism studied; row order is not kept.

Column: HEM3-9-e70116-s002.xlsx-Table_S5-Table_S5_Overlapping_differentially_expressed_genes_determined_by_RNA-seq_in_ETV6_RUNX1_hiPSCs_compared_to_WT_hiPSCs
Genes (18): ARC, BEST1, CALCA, CTSF, DUSP5, G0S2, GADD45G, H1-0, HES3, INPP4B, INSM1, IQSEC2, ISLR2, LEFTY1, PROS1, RUNX1, TMT1A, TXNIP
